Paper: PMC5193184
Source: Rummagene, which extracts columns of genes from supplementary tables. Genes are given as human symbols even where the study used another organism, and not in the table's order.

Column: abd-91-06-0748.nxml--Gene
Caption: 1%; and 2 alternative depth/reference depth ratio of above 0.5 in heterozygous changes (Tables 2-**4**)  Insertion/deletion somatic changesIL32FAM48B1ATXN1HAVCR1PCDHB10POLICCDC66FAM83GNR1H2
Genes (8): ATXN1, IL32, SACK1G, HAVCR1, NR1H2, CCDC66, PCDHB10, POLI
